Source: Rummagene, which extracts columns of genes from supplementary tables. Genes are given as human symbols even where the study used another organism, and not in the table's order.

Genes (10): PDGFC PIK3R1 MMP16 IFNG PPIC COL3A1 ELN TRAF4 LAMA2 COL1A1
Column: IPHB_60_2032205.nxml--Primer_name
Caption: online bioinformatics' tool TargetScan (http://www.targetscan.org/vert_71/). Ten potential target genes were selected and listed in **Table 4**  The predicted target genes of miR-29bIFNGPDGFCTRAF4PIK3R1LAMA2Collagen, type I, alpha 1COL3A1PPICMMP16ELN

Genes (9): PPIC PDGFC TRAF4 IFNG COL3A1 MMP16 ELN LAMA2 PIK3R1
Column: IPHB_60_2032205.nxml--Target_genes

Paper: PMC8856085
